Paper: PMC9005127
Source: Rummagene, which extracts columns of genes from supplementary tables. Genes are given as human symbols even where the study used another organism, and not in the table's order.

Column: ott-15-381.nxml--Gene
Caption: important information of hereditary gynecologic cancer syndromes in the present article is summarized in **Table 5**  Hereditary Gynecologic Cancer SyndromesMLH1, MSH2, MSH6, PMS2BRCA1, BRCA2PTENTP53STK11ATMDICER146, XY; 45, X; 46 XXTSC1; TSC2MEN IRETSMARCA4CDH1MUTYH
Genes (9): DICER1 PTEN RET TP53 STK11 ATM CDH1 SMARCA4 MUTYH
